Source: Rummagene, which extracts columns of genes from supplementary tables. Genes are given as human symbols even where the study used another organism, and not in the table's order.

Genes (5): ATP5F1D MDH2 SDHB SDHC MDH1
Column: PHY2-13-e70346.nxml-TABLE_5-Item

Genes (18): DNM1 UCP2 MDH1 UQCRB SDHB MFN2 SDHC UCP3 COX4I2 SDHD TXNRD2 MDH2 NFE2L2 COX4I1 SDHA MFN1 OPA1 ATP5F1D
Column: PHY2-13-e70346.nxml-TABLE_6-Item

Genes (14): MFN2 SOD1 MDH1 COX4I1 CPT1A MFN1 MDH2 FABP3 DNM1 SOD2 OPA1 SLC2A4 PPARGC1A COX4I2
Column: PHY2-13-e70346.nxml-TABLE_7-Item

Genes (28): SOD1 NDUFA9 PPARA CPT1A MFN1 UCP3 NFE2L2 GPX3 COX4I2 UQCRB SDHC SDHB MDH1 FABP4 COX4I1 SLC2A4 UCP2 MDH2 FABP3 OPA1 DNM1 SOD2 PPARGC1A SDHD SDHA ATP5F1D TUBA4A MFN2
Column: PHY2-13-e70346-s001.docx-2-Gene1

Paper: PMC12032451
